Source: Rummagene, which extracts columns of genes from supplementary tables. Genes are given as human symbols even where the study used another organism, and not in the table's order.

Genes (8): GYS1, WNT2, PIK3CA, PTEN, HRAS, PLCG1, PIK3C3, PIKFYVE
Column: DataSheet_1.xlsx-Sheet1-PIK3CA
Caption: to obtain genes related to the hypoxia signaling pathway and create GMT files ( **Supplementary Material 1**)  Click here for additional data file

Genes (8): GAPDH, WNT3, PLAU, DGKA, MMP2, PIK3CA, PTEN, APAF1
Column: DataSheet_1.xlsx-Sheet1-PLCG1
Caption: to obtain genes related to the hypoxia signaling pathway and create GMT files ( **Supplementary Material 1**)  Click here for additional data file

Genes (9): PIK3CA, PLCG1, G6PC1, WNT4, BCL2, MMP9, PDHA1, PTEN, CDK1
Column: DataSheet_1.xlsx-Sheet1-MMP2
Caption: to obtain genes related to the hypoxia signaling pathway and create GMT files ( **Supplementary Material 1**)  Click here for additional data file

Genes (7): PCYT1A, CTSB, NFKB1, PDHB, PTEN, CDK4, BCL2A1
Column: DataSheet_1.xlsx-Sheet1-CDK4
Caption: to obtain genes related to the hypoxia signaling pathway and create GMT files ( **Supplementary Material 1**)  Click here for additional data file

Genes (9): NFKB1, BAD, CHPT1, CTSL, CSNK2B, HMOX1, WNT6, NFKBIB, CDK6
Column: DataSheet_1.xlsx-Sheet1-BAX
Caption: to obtain genes related to the hypoxia signaling pathway and create GMT files ( **Supplementary Material 1**)  Click here for additional data file

Genes (7): CTSD, BAX, PLPP1, CDK4, ATF4, PIK3R1, RIPK1
Column: DataSheet_1.xlsx-Sheet1-BCL2
Caption: to obtain genes related to the hypoxia signaling pathway and create GMT files ( **Supplementary Material 1**)  Click here for additional data file

Genes (7): BAD, MAPK8, CDK6, PLD1, HRAS, PFKM, BCL2
Column: DataSheet_1.xlsx-Sheet1-CASP3
Caption: to obtain genes related to the hypoxia signaling pathway and create GMT files ( **Supplementary Material 1**)  Click here for additional data file

Genes (8): CASP3, BAD, JUN, NOTCH1, BCL2, CSNK2B, PIK3CA, PLCG1
Column: DataSheet_1.xlsx-Sheet1-NFKB1
Caption: to obtain genes related to the hypoxia signaling pathway and create GMT files ( **Supplementary Material 1**)  Click here for additional data file

Genes (6): TP53, TNF, CSNK2B, PIK3R1, CDK2, BCL2
Column: DataSheet_1.xlsx-Sheet1-PIK3R1
Caption: to obtain genes related to the hypoxia signaling pathway and create GMT files ( **Supplementary Material 1**)  Click here for additional data file

Genes (9): PTEN, UBB, CDK2, CHEK1, LTB, PRKCA, HRAS, PFKFB3, TRAF6
Column: DataSheet_1.xlsx-Sheet1-PRKCA
Caption: to obtain genes related to the hypoxia signaling pathway and create GMT files ( **Supplementary Material 1**)  Click here for additional data file

Genes (8): HRAS, MCL1, XYLT2, PRKN, TRAF6, TNFRSF1A, PLCG1, SERPINE1
Column: DataSheet_1.xlsx-Sheet1-HRAS
Caption: to obtain genes related to the hypoxia signaling pathway and create GMT files ( **Supplementary Material 1**)  Click here for additional data file

Genes (9): FAS, BCL2L1, WNT11, RASGRP1, EIF2S1, XYLT2, GPER1, LTBR, NFKB1
Column: DataSheet_1.xlsx-Sheet1-TNF
Caption: to obtain genes related to the hypoxia signaling pathway and create GMT files ( **Supplementary Material 1**)  Click here for additional data file

Genes (6): WNT16, EGF, SP1, NGF, CASP8, CD40
Column: DataSheet_1.xlsx-Sheet1-F3
Caption: to obtain genes related to the hypoxia signaling pathway and create GMT files ( **Supplementary Material 1**)  Click here for additional data file

Genes (8): CD40LG, PDGFA, CASP9, EGFR, RAF1, BCL2, RELA, NGFR
Column: DataSheet_1.xlsx-Sheet1-THBD
Caption: to obtain genes related to the hypoxia signaling pathway and create GMT files ( **Supplementary Material 1**)  Click here for additional data file

Genes (9): TRADD, NFKB1, EGFR, PIK3R1, RAF1, TBK1, GADD45A, GRB2, MAP2K1
Column: DataSheet_1.xlsx-Sheet1-SERPINE1
Caption: to obtain genes related to the hypoxia signaling pathway and create GMT files ( **Supplementary Material 1**)  Click here for additional data file

Genes (9): MAP2K1, PIK3R1, MAP2K2, TP53, BRAF, TRAF1, PDGFRA, PINK1, PRKCA
Column: DataSheet_1.xlsx-Sheet1-AGTR1
Caption: to obtain genes related to the hypoxia signaling pathway and create GMT files ( **Supplementary Material 1**)  Click here for additional data file

Genes (8): PRKCA, HRAS, MAP2K2, RAF1, TRAF2, GRB2, CCND1, SRC
Column: DataSheet_1.xlsx-Sheet1-ERK
Caption: to obtain genes related to the hypoxia signaling pathway and create GMT files ( **Supplementary Material 1**)  Click here for additional data file

Genes (5): RAF1, SIAH1, MAP2K1, MFN2, TRAF3
Column: DataSheet_1.xlsx-Sheet1-IL1A
Caption: to obtain genes related to the hypoxia signaling pathway and create GMT files ( **Supplementary Material 1**)  Click here for additional data file

Genes (9): KRAS, MAP3K7, LTBR, FOS, BCL2L1, TRAF6, GSK3B, MAP2K1, MAP2K2
Column: DataSheet_1.xlsx-Sheet1-TGFBR2
Caption: to obtain genes related to the hypoxia signaling pathway and create GMT files ( **Supplementary Material 1**)  Click here for additional data file

Genes (8): MAP3K3, MAP2K2, MAPK8, ADGRB1, NRAS, IL1R1, EIF4E, XYLT2
Column: DataSheet_1.xlsx-Sheet1-RAC1
Caption: to obtain genes related to the hypoxia signaling pathway and create GMT files ( **Supplementary Material 1**)  Click here for additional data file

Genes (8): RBX1, FOS, MAP2K3, TNFRSF10A, CD14, NTRK1, RRAS, AKT1
Column: DataSheet_1.xlsx-Sheet1-CDC42
Caption: to obtain genes related to the hypoxia signaling pathway and create GMT files ( **Supplementary Material 1**)  Click here for additional data file

Genes (10): GADD45A, RRAS2, CUL2, FOS, EIF4B, MAP2K6, BID, INS, MAPK8, FZD2
Column: DataSheet_1.xlsx-Sheet1-JNK
Caption: to obtain genes related to the hypoxia signaling pathway and create GMT files ( **Supplementary Material 1**)  Click here for additional data file

Genes (8): MRAS, BCL2L1, RAC1, ATM, EIF4E, VHL, TAB1, FZD3
Column: DataSheet_1.xlsx-Sheet1-P38
Caption: to obtain genes related to the hypoxia signaling pathway and create GMT files ( **Supplementary Material 1**)  Click here for additional data file

Genes (8): JUN, MAPK8, TAB2, DVL1, RHOT1, IGF1, NFATC1, ELOC
Column: DataSheet_1.xlsx-Sheet1-NFATC1
Caption: to obtain genes related to the hypoxia signaling pathway and create GMT files ( **Supplementary Material 1**)  Click here for additional data file

Genes (10): VWF, CCNB1, CFLAR, TP53, RHOT2, MAP3K7, JAK2, FZD4, JUN, ELOB
Column: DataSheet_1.xlsx-Sheet1-JAK2
Caption: to obtain genes related to the hypoxia signaling pathway and create GMT files ( **Supplementary Material 1**)  Click here for additional data file

Genes (9): ITPR1, SERPINE1, FZD5, AKT1, F2R, CD82, RAB7A, MAP3K14, JUN
Column: DataSheet_1.xlsx-Sheet1-JUN
Caption: to obtain genes related to the hypoxia signaling pathway and create GMT files ( **Supplementary Material 1**)  Click here for additional data file

Genes (10): CCND1, EGF, SP1, AKT1, CHUK, RAB7B, IGF1R, FZD6, CDKN2A, HSP90AA1
Column: DataSheet_1.xlsx-Sheet1-AKT
Caption: to obtain genes related to the hypoxia signaling pathway and create GMT files ( **Supplementary Material 1**)  Click here for additional data file

Genes (9): FZD1, CHRM1, EGFR, NFKB2, CDKN1A, HIF1A, TBK1, CHUK, GNAS
Column: DataSheet_1.xlsx-Sheet1-SMAD2
Caption: to obtain genes related to the hypoxia signaling pathway and create GMT files ( **Supplementary Material 1**)  Click here for additional data file

Genes (9): CHRM2, MAP2K1, PIK3R1, CCNE1, PRKCD, PDGFRB, NCOR1, IFNG, IL1B
Column: DataSheet_1.xlsx-Sheet1-SMAD4
Caption: to obtain genes related to the hypoxia signaling pathway and create GMT files ( **Supplementary Material 1**)  Click here for additional data file

Genes (9): LPAR6, ATR, PDPK1, BCL2L1, SP1, ATG5, PRKCA, PDGFC, MAP2K2
Column: DataSheet_1.xlsx-Sheet1-CCND1
Caption: to obtain genes related to the hypoxia signaling pathway and create GMT files ( **Supplementary Material 1**)  Click here for additional data file

Genes (8): STAT3, LAMP1, LPAR4, CFLAR, WAS, HRAS, GABARAP, CHEK2
Column: DataSheet_1.xlsx-Sheet1-IL1B
Caption: to obtain genes related to the hypoxia signaling pathway and create GMT files ( **Supplementary Material 1**)  Click here for additional data file

Genes (9): XIAP, FZD9, ERBB2, UBC, LPAR1, MDM2, MYD88, WASF2, IRS2
Column: DataSheet_1.xlsx-Sheet1-TGFBR1
Caption: to obtain genes related to the hypoxia signaling pathway and create GMT files ( **Supplementary Material 1**)  Click here for additional data file

Genes (9): AKT1, ATM, WASF1, IGF1R, PRKAA2, SFN, EIF2AK3, NFKBIA, LPAR2
Column: DataSheet_1.xlsx-Sheet1-STAT3
Caption: to obtain genes related to the hypoxia signaling pathway and create GMT files ( **Supplementary Material 1**)  Click here for additional data file

Genes (10): TFE3, IGF1, LRP5, MTOR, RELA, WASF3, TSC2, MYD88, EP300, LPAR3
Column: DataSheet_1.xlsx-Sheet1-PIM1
Caption: to obtain genes related to the hypoxia signaling pathway and create GMT files ( **Supplementary Material 1**)  Click here for additional data file

Genes (9): GSK3B, GNG12, IRAK1, CAMK2B, ALK, CYCS, LYPLA1, ABCB11, FOXO3
Column: DataSheet_1.xlsx-Sheet1-RELA
Caption: to obtain genes related to the hypoxia signaling pathway and create GMT files ( **Supplementary Material 1**)  Click here for additional data file

Genes (9): MITF, PDPK1, INS, SRC, IFNGR1, IRAK4, MDM4, TSC1, XYLT2
Column: DataSheet_1.xlsx-Sheet1-IL6
Caption: to obtain genes related to the hypoxia signaling pathway and create GMT files ( **Supplementary Material 1**)  Click here for additional data file

Genes (9): IFNGR2, RPRM, TNF, TSC2, NFKBIA, INSR, BDNF, SLC44A1, PTK2
Column: DataSheet_1.xlsx-Sheet1-VEGFA
Caption: to obtain genes related to the hypoxia signaling pathway and create GMT files ( **Supplementary Material 1**)  Click here for additional data file

Genes (10): RHEB, TIRAP, CARM1, MTOR, GTSE1, RELA, IFNG, USP8, NTF3, TNFRSF1A
Column: DataSheet_1.xlsx-Sheet1-VEGFC
Caption: to obtain genes related to the hypoxia signaling pathway and create GMT files ( **Supplementary Material 1**)  Click here for additional data file

Genes (7): PIDD1, EGF, WNT1, TNFRSF11A, STK11, EIF4EBP1, USP30
Column: DataSheet_1.xlsx-Sheet1-FN1
Caption: to obtain genes related to the hypoxia signaling pathway and create GMT files ( **Supplementary Material 1**)  Click here for additional data file

Genes (9): TNFRSF13C, PTPN6, PMAIP1, SQSTM1, JAG1, EIF4B, TSC1, CAMKK2, STAT3
Column: DataSheet_1.xlsx-Sheet1-DIAPH1
Caption: to obtain genes related to the hypoxia signaling pathway and create GMT files ( **Supplementary Material 1**)  Click here for additional data file

Genes (10): TICAM1, KRAS, TSC2, BBC3, EDAR, EIF4E, SHC1, RELA, PDGFA, BNIP3
Column: DataSheet_1.xlsx-Sheet1-PLCD
Caption: to obtain genes related to the hypoxia signaling pathway and create GMT files ( **Supplementary Material 1**)  Click here for additional data file

Genes (10): BNIP3L, SKP2, RB1, EDA2R, LCK, NRAS, TP53I3, RHEB, NTRK2, IL6R
Column: DataSheet_1.xlsx-Sheet1-PLCB
Caption: to obtain genes related to the hypoxia signaling pathway and create GMT files ( **Supplementary Material 1**)  Click here for additional data file

Genes (10): EGFR, E2F3, LBP, RRAS, EI24, ERBB2, GRB2, BCL2L13, KRAS, NFKBIE
Column: DataSheet_1.xlsx-Sheet1-PLCG2
Caption: to obtain genes related to the hypoxia signaling pathway and create GMT files ( **Supplementary Material 1**)  Click here for additional data file

Genes (9): TFEB, IGF1R, NRAS, SHISA5, LY96, CDKN2A, BRAF, RRAS2, FGFR1
Column: DataSheet_1.xlsx-Sheet1-PLCE
Caption: to obtain genes related to the hypoxia signaling pathway and create GMT files ( **Supplementary Material 1**)  Click here for additional data file

Genes (10): PDGFRA, RAF1, FLT1, TIRAP, PGAM5, CDKN2C, RAC2, CD3D, PERP, MRAS
Column: DataSheet_1.xlsx-Sheet1-PRKCD
Caption: to obtain genes related to the hypoxia signaling pathway and create GMT files ( **Supplementary Material 1**)  Click here for additional data file

Genes (9): GRB2, RAC3, E2F1, CD3E, TEK, MAP2K1, CDKN1B, ZMAT3, RAB1A
Column: DataSheet_1.xlsx-Sheet1-COL1A
Caption: to obtain genes related to the hypoxia signaling pathway and create GMT files ( **Supplementary Material 1**)  Click here for additional data file

Genes (10): RAF1, MAP2K2, LTA, CD3G, TOMM7, CDKN1A, RAB7A, IGFBP3, SLC22A1, IFNGR1
Column: DataSheet_1.xlsx-Sheet1-COL4A
Caption: to obtain genes related to the hypoxia signaling pathway and create GMT files ( **Supplementary Material 1**)  Click here for additional data file

Genes (9): MDM2, MAP2K1, TNFSF11, IFNGR2, LAMTOR3, RAB7B, CD247, SLC22A2, SERPINB5
Column: DataSheet_1.xlsx-Sheet1-ICAM1
Caption: to obtain genes related to the hypoxia signaling pathway and create GMT files ( **Supplementary Material 1**)  Click here for additional data file

Genes (9): IL6, TNFSF13B, FIS1, MAP2K2, RAB8A, CD4, DDB2, SLC22A3, MTOR
Column: DataSheet_1.xlsx-Sheet1-SELE
Caption: to obtain genes related to the hypoxia signaling pathway and create GMT files ( **Supplementary Material 1**)  Click here for additional data file

Genes (8): SLC22A4, RAB33B, KRAS, EPO, CD28, TNFSF14, SESN1, AMBRA1
Column: DataSheet_1.xlsx-Sheet1-VCAM1
Caption: to obtain genes related to the hypoxia signaling pathway and create GMT files ( **Supplementary Material 1**)  Click here for additional data file

Genes (10): NRAS, VEGFA, ATF4, PDCD1, FUNDC1, AKT1, EDA, STEAP3, RAB39B, HIF1A
Column: DataSheet_1.xlsx-Sheet1-CDKN1B
Caption: to obtain genes related to the hypoxia signaling pathway and create GMT files ( **Supplementary Material 1**)  Click here for additional data file

Genes (10): MYC, CXCL1, COP1, CHUK, RALGDS, CD274, NBR1, IGF1, MLST8, ADCY1
Column: DataSheet_1.xlsx-Sheet1-FOXO1
Caption: to obtain genes related to the hypoxia signaling pathway and create GMT files ( **Supplementary Material 1**)  Click here for additional data file

Genes (8): TBC1D17, HIF1A, MTOR, ANGPT1, ADCY2, RHOA, RCHY1, CCL19
Column: DataSheet_1.xlsx-Sheet1-KRAS
Caption: to obtain genes related to the hypoxia signaling pathway and create GMT files ( **Supplementary Material 1**)  Click here for additional data file

Genes (10): CCNG1, ULK2, ADCY3, IKBKB, TICAM1, OPTN, SLC5A7, ANGPT2, FASLG, INS
Column: DataSheet_1.xlsx-Sheet1-NRAS
Caption: to obtain genes related to the hypoxia signaling pathway and create GMT files ( **Supplementary Material 1**)  Click here for additional data file

Genes (10): ADCY4, TBC1D15, CCNG2, ANGPT4, RAC1, INSR, SLC44A3, DDIT4, IKBKG, LYN
Column: DataSheet_1.xlsx-Sheet1-NOX1
Caption: to obtain genes related to the hypoxia signaling pathway and create GMT files ( **Supplementary Material 1**)  Click here for additional data file

Genes (9): SYK, PPM1D, SLC44A2, CASP9, PLCG2, ADCY5, PTPN11, ATG13, USP15
Column: DataSheet_1.xlsx-Sheet1-EGR1
Caption: to obtain genes related to the hypoxia signaling pathway and create GMT files ( **Supplementary Material 1**)  Click here for additional data file

Genes (9): TAX1BP1, JAK2, ZAP70, TFRC, PIK3R4, TP73, ADCY6, PLA2G4A, LCK
Column: DataSheet_1.xlsx-Sheet1-AGT
Caption: to obtain genes related to the hypoxia signaling pathway and create GMT files ( **Supplementary Material 1**)  Click here for additional data file

Genes (9): CCND2, PLCG2, ATF2, ADCY7, LAT, PDGFB, IGF1R, CALCOCO2, CDKN1B
Column: DataSheet_1.xlsx-Sheet1-IL8
Caption: to obtain genes related to the hypoxia signaling pathway and create GMT files ( **Supplementary Material 1**)  Click here for additional data file

Genes (10): CCND3, ATG12, KRAS, CDKN1A, MFN1, ICAM1, GPCPD1, IGF1, ADCY8, TP53
Column: DataSheet_1.xlsx-Sheet1-STAT1
Caption: to obtain genes related to the hypoxia signaling pathway and create GMT files ( **Supplementary Material 1**)  Click here for additional data file

Genes (10): PRKCB, ULK1, AKT1, MTOR, ATG7, NRAS, ADCY9, RRM2, VCAM1, PDPK1
Column: DataSheet_1.xlsx-Sheet1-STAT5A
Caption: to obtain genes related to the hypoxia signaling pathway and create GMT files ( **Supplementary Material 1**)  Click here for additional data file

Genes (10): HBEGF, ATG5, PRKCG, SLC3A2, EIF4EBP1, TP53AIP1, IGH, NR4A1, CITED2, HIF1A
Column: DataSheet_1.xlsx-Sheet1-STAT5B
Caption: to obtain genes related to the hypoxia signaling pathway and create GMT files ( **Supplementary Material 1**)  Click here for additional data file

Genes (8): SLC2A1, GABARAP, ESR1, IKBKB, CHUK, BATF, THBS1, PRKAA2
Column: DataSheet_1.xlsx-Sheet1-NOS3
Caption: to obtain genes related to the hypoxia signaling pathway and create GMT files ( **Supplementary Material 1**)  Click here for additional data file

Genes (8): IKBKG, MTOR, GORAB, HIF1A, PIK3CB, CCND1, ESR2, TLR2
Column: DataSheet_1.xlsx-Sheet1-TGFB1
Caption: to obtain genes related to the hypoxia signaling pathway and create GMT files ( **Supplementary Material 1**)  Click here for additional data file

Genes (8): SESN2, ATG3, PIK3CB, ARAF, INS, TLR4, ZAP70, ARNT
Column: DataSheet_1.xlsx-Sheet1-TGFB2
Caption: to obtain genes related to the hypoxia signaling pathway and create GMT files ( **Supplementary Material 1**)  Click here for additional data file

Genes (7): TLR9, EIF4EBP1, CCNB2, STX17, INSR, LAT, E2F2
Column: DataSheet_1.xlsx-Sheet1-TGFB3
Caption: to obtain genes related to the hypoxia signaling pathway and create GMT files ( **Supplementary Material 1**)  Click here for additional data file

Genes (8): CARD11, SNAP29, GNB1, TLR4, TSC1, SIVA1, NCOA3, PLPP2
Column: DataSheet_1.xlsx-Sheet1-CCL2
Caption: to obtain genes related to the hypoxia signaling pathway and create GMT files ( **Supplementary Material 1**)  Click here for additional data file

Genes (8): PDK1, VAMP8, TSC2, AIFM2, BCL10, PLD2, MED1, GNB2
Column: DataSheet_1.xlsx-Sheet1-EDN1
Caption: to obtain genes related to the hypoxia signaling pathway and create GMT files ( **Supplementary Material 1**)  Click here for additional data file

Genes (8): MALT1, GNB4, DAPK1, NPPA, SHC2, JAK1, PLPP3, RHEB
Column: DataSheet_1.xlsx-Sheet1-VEGFB
Caption: to obtain genes related to the hypoxia signaling pathway and create GMT files ( **Supplementary Material 1**)  Click here for additional data file

Genes (8): NOS2, ERN1, GNB5, STAT1, IKBKB, BTK, SHC3, PIK3R2
Column: DataSheet_1.xlsx-Sheet1-PRKCE
Caption: to obtain genes related to the hypoxia signaling pathway and create GMT files ( **Supplementary Material 1**)  Click here for additional data file

Genes (8): EML4, STK11, SHC4, BLNK, GNG3, NOS3, EIF2AK3, PIK3R3
Column: DataSheet_1.xlsx-Sheet1-PRKCZ
Caption: to obtain genes related to the hypoxia signaling pathway and create GMT files ( **Supplementary Material 1**)  Click here for additional data file

Genes (6): KRAS, NFATC2, CYLD, E2F1, TF, GNG4
Column: DataSheet_1.xlsx-Sheet1-PRKCB
Caption: to obtain genes related to the hypoxia signaling pathway and create GMT files ( **Supplementary Material 1**)  Click here for additional data file

Genes (7): HMGB1, GNG5, EDN1, NRAS, CYP2D6, NFATC3, RELB
Column: DataSheet_1.xlsx-Sheet1-COL3A
Caption: to obtain genes related to the hypoxia signaling pathway and create GMT files ( **Supplementary Material 1**)  Click here for additional data file

Genes (7): TRAF5, BIK, GNG7, PRKCQ, SH3GLB1, MLST8, TIMP1
Column: DataSheet_1.xlsx-Sheet1-AGER
Caption: to obtain genes related to the hypoxia signaling pathway and create GMT files ( **Supplementary Material 1**)  Click here for additional data file

Genes (7): RICTOR, NOTCH2, PRKCB, PIK3CB, TANK, CXCL8, GNG8
Column: DataSheet_1.xlsx-Sheet1-NOX2
Caption: to obtain genes related to the hypoxia signaling pathway and create GMT files ( **Supplementary Material 1**)  Click here for additional data file

Genes (7): NOTCH3, CXCL12, PIK3CD, ULK2, PRKCG, SQSTM1, GNG10
Column: DataSheet_1.xlsx-Sheet1-NOX4
Caption: to obtain genes related to the hypoxia signaling pathway and create GMT files ( **Supplementary Material 1**)  Click here for additional data file

Genes (8): NOTCH4, MAPK3, GNG11, PIDD1, DDIT4, CYBB, BNIP3, PIK3R2
Column: DataSheet_1.xlsx-Sheet1-SMAD3
Caption: to obtain genes related to the hypoxia signaling pathway and create GMT files ( **Supplementary Material 1**)  Click here for additional data file

Genes (6): IRS1, TLR4, STRADA, JAG2, GNG13, PIK3R3
Column: DataSheet_1.xlsx-Sheet1-KRAS2
Caption: to obtain genes related to the hypoxia signaling pathway and create GMT files ( **Supplementary Material 1**)  Click here for additional data file

Genes (7): TNFRSF10B, PDGFD, PIK3CB, AKT1S1, GNGT1, CAB39, UBE2I
Column: DataSheet_1.xlsx-Sheet1-MOX1
Caption: to obtain genes related to the hypoxia signaling pathway and create GMT files ( **Supplementary Material 1**)  Click here for additional data file

Genes (6): FLCN, TRIM25, GNGT2, TNFRSF10B, RRAGA, PIK3CD
Column: DataSheet_1.xlsx-Sheet1-SERPINA8
Caption: to obtain genes related to the hypoxia signaling pathway and create GMT files ( **Supplementary Material 1**)  Click here for additional data file

Genes (5): IRS1, SLC44A4, IL2RA, PIAS4, ATG16L1
Column: DataSheet_1.xlsx-Sheet1-PIK3R3
Caption: to obtain genes related to the hypoxia signaling pathway and create GMT files ( **Supplementary Material 1**)  Click here for additional data file

Genes (5): MAPK3, LAMTOR5, IL7R, PRKCB, AMBRA1
Column: DataSheet_1.xlsx-Sheet1-PAI1
Caption: to obtain genes related to the hypoxia signaling pathway and create GMT files ( **Supplementary Material 1**)  Click here for additional data file

Genes (5): STRADB, PRKCQ, EPOR, CARD10, SESN3
Column: DataSheet_1.xlsx-Sheet1-MAPK1
Caption: to obtain genes related to the hypoxia signaling pathway and create GMT files ( **Supplementary Material 1**)  Click here for additional data file

Paper: PMC9005964
